Paper: PMC8277496
Gene lists read by software from the paper's tables and supplementary files (Rummagene). Names were converted to human gene symbols, whatever the organism studied; row order is not kept.

Column: 6671130.f1.docx-1-Gene; ECAM2021-6671130.nxml--Gene
Caption: Supplementary Table 1: specific antibody information for immunohistochemistry. Supplementary Table 2: specific primer pair information for RT-PCR  Click here for additional data file
Genes (6): ACE2, NOS3, SOD1, SOD2, SOD3, TRPC6
